Source: Rummagene, which extracts columns of genes from supplementary tables. Genes are given as human symbols even where the study used another organism, and not in the table's order.

Genes (21): MUC1, ACTA2, ALK, MYOD1, TP53, HRAS, NF1, PTPN11, WT1, SMARCB1, GLI1, KRAS, MYF5, PTCH1, GLI3, CD34, KRT20, CDKN2A, NRAS, VIM, NCAM1
Column: CG-17-33.nxml--Gene_Name_in_Molecular_Signatures_Database
Caption: **2**  Cases of pediatric/teen BC retrieved through PubMedTP53CDKN2AKRT20PTCH1GLI1GLI3MYF5MYOD1NF1ALKGene Name in Molecular Signatures DatabaseHRASKRASNRASPTPN11SMARCB1CD34NCAM1WT1VIMACTA2MUC1

Paper: PMC4780474
